Paper: PMC11993602
Gene lists read by software from the paper's tables and supplementary files (Rummagene). Names were converted to human gene symbols, whatever the organism studied; row order is not kept.

Column: 41467_2025_58712_MOESM4_ESM.xlsx-Supp_Fig_4b-Supp_Fig_4b
Genes (22): CXCL9 IL17A CXCL10 CXCL1 CXCL11 CCL17 IL4 IL3 CXCL13 IL13 IL6 IL7 CXCL12 TIMP1 IL5 CCL1 TREM1 IL2 IL1RN IL10 CXCL2 IL27
